Paper: PMC12073902
Source: Rummagene, which extracts columns of genes from supplementary tables. Genes are given as human symbols even where the study used another organism, and not in the table's order.

Column: ACEL-24-e14472-s005.xlsx-DEGs_Up-Ensembl_ID
Genes (355): NUDT19, PCDHGC4, PRNP, PSD4, CD74, KCTD8, UGT3A1, COL9A2, GGACT, SH3BGRL3, MMP14, LEPROT, HLA-A, COL6A1, MAP1LC3A, IL11RA, ITGA7, ATOSA, TMEM144, FBN1, TMEM91, CYBA, ATP10B, KCNF1, MLLT3, PCDHA7, RBM43, CUBN, PYCR3, COL1A2, ARHGAP18, JUNB, AP5S1, PIGP, SLC38A10, GOLT1A, CXCL5, HGSNAT, TOR4A, GPRC5C, LEFTY2, GADD45G, VIM, FBN2, PARD3B, MMP2, CARD11, CDC42EP1, SLC26A11, TTC3, HLA-DPA1, PCDHB9, DDIT4, MAPK10, PPP2R5B, ROBO2, MXD4, ACP2, MEGF6, MAP3K10, INPP4B, SLC16A4, CCDC102A, CDC42EP5, ADGRL4, ERVH48-1, NEXN, GSTT2B, ZNF516, MPZL3, AGPAT3, PCDHB11, CCND1, MICALL2, GPC4, SCARF2, HBD, ADSS1, TMC4, BMPR1B, TGFB1, TRIM38, SLC49A3, REC8, SGSM2, DOCK6, FAM120B, MRC2, RHOB, PON2, TSPAN18, NGFR, IL13RA1, MMP9, SCUBE3, HS6ST2, HLA-F, CLIC6, GALC, AFF3, CALCOCO1, ABAT, PDGFRB, CALCRL, RND3, PRICKLE1, PXDN, SDSL, RASA4B, DYRK1B, PROS1, HOMER3, WDR31, SPHK2, FAM222A, TSPYL1, WASHC3, CYP27A1, LRG1, BTBD9, LAMB2, ARID5B, DNAJC12, FSIP2, SLC15A2, ANK2, FKBP9, KLF9, MBNL2, TMEM179, DOCK8, ZDHHC15, PARVA, ZNF112, LEFTY1, ADAMTS10, YPEL2, MBNL3, NKAIN4, C1RL, SCG5, HNMT, AGPAT4, MXRA8, BCHE, DECR1, GLB1L2, KALRN, MEIS3, CPE, CPXM1, MATN3, CPS1, UCP2, DNAAF9, GNA14, KDM6B, IFI27L2, HMCN1, ACSF2, SLC22A31, PNRC1, HLA-DMB, PCDHB14, PRRG2, GPC6, ARRDC4, HMGCL, DHRS1, TRIM22, STAP2, TCTA, GPCPD1, THEM4, GAA, CAP2, APOE, S100A11, CLMN, POSTN, SETD7, CPT1C, SULT1C4, ABCD1, CLSTN3, ANTXR2, SPATA20, RHPN1, XPA, PITX2, BCAM, NETO2, ACADSB, JAK2, ANO2, F8, ATP10D, EXOC3L1, PLD3, HLA-DOA, DOCK3, ANGPT1, RAB40B, CYB5D2, ARHGEF37, PDGFB, TSHZ1, MROH1, PRKCE, CPAMD8, TP53INP1, MXD1, TMEM200A, KCTD21, SH3BGR, ZHX3, SMARCD3, SAMD3, KIFC3, LPP, MYOF, DDR2, DPP10, EFEMP2, SLFN5, ERV3-1, MX2, CAPN6, RHBDD2, TMEM132A, PURA, LAMA4, CTNNA2, FBXL17, ENPP2, CALB1, ANTXR1, CD82, CHPF2, HHAT, PCDHB13, LIMCH1, MAGED2, LRP12, CCDC126, LGALS1, NFASC, RCAN2, ISG15, SLC2A11, MACROH2A2, EXTL1, LOXL4, COL5A2, GALE, SHC2, CASP10, ADAM9, CADM2, RBMS3, TTC12, GPR143, CUL9, CTSO, EME2, RGL1, CCT6B, PIK3IP1, FSTL1, HLA-DMA, EMID1, TM7SF2, SLFN12, PIGQ, CPLANE1, SHC3, CTSB, CCND2, ABCC10, GSTA4, PCDHB10, PROM1, HEPH, TDRD7, NAALADL2, TSPYL4, CHMP4C, SIPA1L2, ALDH1A1, ELFN1, AGAP2, MYL11, CPQ, TMEM175, TOM1L2, MMP24OS, FOXO3B, EDN1, NID1, C1S, SACK1E, SLC35D2, ABCA1, PDLIM7, LOXL1, SCARF1, SLC1A4, GPRASP1, EBI3, ARVCF, RASSF9, SESN3, SERPINA5, RIBC1, TMEM182, THSD7A, RTL9, PNCK, HLA-DRA, DRC11, GARIN5A, OGDHL, PDCD4, SMYD2, ANKRD1, PIK3R3, ADAMTS4, EMX1, SLC43A2, C5orf24, YPEL5, HLA-DRB5, TST, STAT6, COL5A1, MAN2B2, ZNF783, PLXNA3, MYO7A, IFI6, AGRN, KIFAP3, PCDHGB7, SSC4D, APCDD1, LRRC17, SLC8A2, PYGO1, TGM2, NBPF9, CBX4, MYL9, ARSJ, MYO6, PRRT3

Column: ACEL-24-e14472-s005.xlsx-DEGs_Down-Ensembl_ID
Genes (141): HS3ST3B1, PALM3, CCDC74A, E2F2, BUB1, DERL3, KCNN2, GMNN, ADCYAP1R1, SLC8A1, TMSB15A, AURKB, GNAO1, BDNF, KLF15, CDHR1, ANKHD1, PCSK9, VAT1L, RUMY2, SLCO4A1, WDR76, PRPS2, E2F8, EPHA8, ZNF90, LHFPL5, FAM78B, CDCA7, CTCFL, CPNE7, H2BC3, SLC25A19, H4C13, PCNA, SBSPON, CDKN1A, PLPP3, SYT10, HTR1D, H2BC26, IDO1, SKIDA1, CDCA3, TOX2, RARRES2, KCNS3, FAM111B, CAMKV, SLC24A2, YBX2, CNMD, SEMA4A, SEMA5A, TERT, UAP1L1, NRXN2, H3C3, CDT1, P2RY1, RHEBL1, FGFBP3, ARHGAP33, CCBE1, CENPA, KICS2, AK7, SH3GL2, MTFP1, H1-6, SHISA2, RAB39A, COL8A2, NPTX2, OPRD1, GUCY1A2, FOXO4, BRME1, CCNA2, SLC5A5, PIM1, CHORDC1, DUT, LIF, VASH2, ADRA2B, PAQR5, ORC1, SH2D2A, STAR, SUSD3, DMC1, TMEM52, HERC5, CBLN1, ZNF775, JADE1, SLC1A3, NAAA, AQP4, DPYSL5, RASD2, COBLL1, FGF19, BCL6B, ADORA1, KIF20A, RAB3A, H2AC25, H1-3, RUMY4, MEIOB, MCM6, HTR3A, SEMA6A, IRS2, HSP90AA1, RUMY3, GDF3, PTTG1, HS3ST3A1, GK, ADRA2C, STAC2, LPAR3, TRIM14, OXTR, MCM4, RGS7BP, NKX1-2, RGS17, PHYHIP, GLI1, H1-1, DDB2, ANKRD13B, NRP1, TRIM47, LRFN2, KIF17, KCNJ12
